Gene lists read by software from the paper's tables and supplementary files (Rummagene). Names were converted to human gene symbols, whatever the organism studied; row order is not kept.

Genes (49): CCL7, CCL8, CLDN23, CTSL, CXCL10, CXCL5, DDX60, DEFB1, DHRS9, EGR1, EIF2AK2, EMP1, EPSTI1, GBP1, HELZ2, HERC5, HERC6, HES4, IFI35, IFI44, IFI44L, IFI6, IFIH1, IFIT1, IFIT2, IFIT3, IFIT5, IFITM3, IL1RN, IL37, IRF7, ISG15, JUP, LAP3, LY6E, MT2A, MX1, MX2, NT5C3A, OAS1, OAS2, OASL, RIGI, RTP4, SAMD9L, STAT1, TMEM158, TNFSF10, XAF1
Column: v1.xml-Table_I-Gene

Genes (48): ASGR1, CCL4L1, CCL8, CD300LF, CD86, CXCL5, CYP27A1, DDAH2, DHRS9, EGR1, FGL2, FPR3, GBP1, GPR160, HES4, HPSE, IFIT1, IFIT2, IFIT3, IFITM3, IL1A, IL1R2, ISG15, LMO2, LYZ, MERTK, OAS1, OASL, PAICS, PMP22, RCBTB2, RIGI, RNASE1, RNASE2, RNASE6, RSAD2, RTP4, SLC2A6, SOD2, SPRED1, STAB1, TENT5A, TGFBI, TNFRSF21, TNFSF10, TNFSF13B, TNS3, UBASH3B
Column: v1.xml-Table_II-Gene

Genes (17): APOL3, BIRC3, CCL7, CD93, CRADD, CTSL, EGR2, FFAR2, FKBP5, GK5, HIF1A, IL1RN, LTB, RAB20, SLC16A10, STEAP4, TLR8
Column: v1.xml-Table_III-Gene

Genes (32): ACP5, ADAP2, ADGRE1, CASP4, CCL20, CCL4L1, CCR7, CKLF, CXCL10, CXCR4, EREG, FEZ1, G0S2, GCH1, GRAMD1A, H1-10, HSPA1A, IFIT3, IL17RD, IL1A, IL6, MERTK, ODC1, PLAC8, PTMA, RCBTB2, RGS12, RPL9, SERPINA1, SLC39A8, TM6SF1, TNFRSF4
Column: v1.xml-Table_IV-Gene

Paper: PMC3238790
